Source: Rummagene, which extracts columns of genes from supplementary tables. Genes are given as human symbols even where the study used another organism, and not in the table's order.

Genes (5): KRT1, KRT3, KRT5, KRT4, KRT7
Column: 12917_2024_4357_MOESM1_ESM.pdf-5-Koala_ID

Paper: PMC11523823
